Paper: PMC8335539
Gene lists read by software from the paper's tables and supplementary files (Rummagene). Names were converted to human gene symbols, whatever the organism studied; row order is not kept.

Column: fcell-09-687868.nxml--Parameter
Caption: markedly elevated in the aortas of the stressed mice compared to the control aortas (**Table 3**)  Real-time PCR analysis of the targeted genes in the aortic roots and APN in subcutaneous fat of both experimental group miceTLR-2TLR-4CXCR-4MCP-1gp 91phoxp47phoxP67phoxCat SMMP-2MMP-9APN
Genes (6): STXBP1, MMP2, TLR4, MMP9, CCL2, ANPEP
